Paper: PMC10687280
Gene lists read by software from the paper's tables and supplementary files (Rummagene). Names were converted to human gene symbols, whatever the organism studied; row order is not kept.

Column: Table_1.docx-0-Gene
Caption: The sequence of primers associated with each gene for qPCR is provided in **Supplemental Table 1**  Click here for additional data file
Genes (7): TP63, GAPDH, S100B, IL7, TP53, DLL3, PDGFRA
